Source: Rummagene, which extracts columns of genes from supplementary tables. Genes are given as human symbols even where the study used another organism, and not in the table's order.

Genes (6): ACTN4, FLT1, GPX7, HIF1A, SPP1, VEGFA
Column: jrd-62-359.nxml--Feature_ID
Caption: **Table 8**  Comparison of up- and down-regulated upstream regulators between EAFs and SAFs and between EAFs and IVGsPredicted activation stateIRF5SPI1ARNTHDAC4FHL2TCF7L2ETS2RUNX2TBX2IRF7HDAC1STAT2POU3F2STAT4NEUROG1BMI1NEUROG3NEUROD1NUPR1ATF6RXRBXBP1CREB1ATF4SMARCB1TP53NFE2L2CREM

Genes (5): ELK4, HIF1A, SMAD4, STAT3, VHL
Column: jrd-62-359.nxml--SAFs_-_IVGs

Genes (5): ATF5, HIF1A, SMAD4, STAT3, WNT3A
Column: jrd-62-359.nxml--Unnamed_5

Genes (7): ERBB2, HIF1A, SMAD4, SP1, STAT3, TGFB1, TP53
Column: jrd-62-359.nxml--EAFs_-_SAFs

Genes (28): ARNT, ATF4, ATF6, BMI1, CREB1, CREM, ETS2, FHL2, HDAC1, HDAC4, IRF5, IRF7, NEUROD1, NEUROG1, NEUROG3, NFE2L2, NUPR1, POU3F2, RUNX2, RXRB, SMARCB1, SPI1, STAT2, STAT4, TBX2, TCF7L2, TP53, XBP1
Column: jrd-62-359.nxml--Upstream_regulator

Paper: PMC5004791
